Paper: PMC11331809 (part 3 of 4)
Gene lists read by software from the paper's tables and supplementary files (Rummagene). Names were converted to human gene symbols, whatever the organism studied; row order is not kept.

Column: 13046_2024_3111_MOESM23_ESM.xlsx-NSCLC_GSE148071_diffgene-Gene
Genes (1637): ABCC5, ABCE1, ABCF1, ABLIM1, ABRACL, ACAP2, ACAT2, ACBD3, ACP1, ACP5, ACTB, ACTG1, ACTL6A, ACTR2, ACTR3, ADD3, ADGRE5, ADGRF1, ADGRG1, ADI1, ADIPOR2, ADIRF, ADISSP, ADSS2, AEBP1, AFG3L2, AHCY, AIMP1, AKAP9, AKR1B1, AKR1B10, AKR1C1, AKR1C2, AKR1C3, ALCAM, ALDH1A1, ALDH3A1, ALDH3A2, ALG3, ALKBH3, ALYREF, ANAPC11, ANKRD26, ANKRD36C, ANP32A, ANP32B, ANP32E, ANXA1, ANXA2, AP2B1, AP2M1, AP2S1, APEX1, APLP2, APOC1, APOE, APPL1, APRT, AQP9, ARHGAP5, ARHGDIA, ARL4A, ARLN, ARPC1A, ARPC2, ARPC3, ARPC5, ARPC5L, ASPH, ASPM, ASPN, ATAD2, ATAD5, ATF3, ATOX1, ATP1A1, ATP1B1, ATP1B3, ATP5F1A, ATP5F1B, ATP5F1D, ATP5F1E, ATP5MC1, ATP5MC2, ATP5MC3, ATP5ME, ATP5MF, ATP5MG, ATP5MJ, ATP5MK, ATP5PB, ATP5PD, ATP5PF, ATP5PO, ATP6V0E1, ATP6V1E1, ATP6V1E2, ATP6V1F, ATP6V1G1, ATXN10, AURKA, B2M, B3GNT2, BAD, BAG1, BANF1, BASP1, BAX, BAZ1B, BBLN, BBX, BCAP29, BCAP31, BCCIP, BCL11A, BCL2A1, BCLAF1, BEX3, BFAR, BGN, BHLHE40, BIRC3, BIRC5, BLVRB, BNIP3, BOLA3, BRCA1, BRCC3, BRI3, BRIX1, BRK1, BST2, BTF3, BTG1, BTG2, BUD23, BUD31, BZW1, BZW2, C11orf58, C12orf57, C12orf75, C14orf119, C15orf40, C19orf53, C1QB, C1QBP, C1QC, C1S, C1orf35, C3, C8orf33, C9orf78, CA12, CACYBP, CALD1, CALM1, CALM2, CALML3, CALR, CALU, CAPG, CAPZB, CARD19, CAST, CAV2, CAVIN1, CBR1, CBX1, CBX3, CBX5, CCDC124, CCDC137, CCDC34, CCDC47, CCDC59, CCDC91, CCL2, CCL5, CCNB1, CCND2, CCNL1, CCNQ, CCT2, CCT3, CCT4, CCT5, CCT6A, CCT7, CD151, CD164, CD2, CD2AP, CD3G, CD46, CD52, CD55, CD74, CD79A, CD9, CD99, CDC123, CDC20, CDC40, CDC42, CDC5L, CDCA8, CDIPT, CDK4, CDK5RAP2, CDKN2A, CDKN3, CEACAM6, CEBPD, CEBPG, CEBPZ, CEBPZOS, CENPE, CENPF, CENPM, CENPU, CENPW, CENPX, CEP295, CEP55, CEP57, CETN2, CFAP36, CFAP97, CFL1, CFLAR, CHCHD10, CHCHD2, CHCHD5, CHI3L1, CHMP2A, CHMP3, CHMP5, CHORDC1, CHURC1, CIB1, CILK1, CIP2A, CISD1, CISD3, CKAP2, CKS1B, CKS2, CLCA2, CLDN1, CLDN4, CLEC2B, CLEC4E, CLIC1, CLSPN, CLTA, CLTB, CLU, CMAS, CMSS1, CNBP, CNFN, CNIH4, CNOT2, CNP, CNTNAP2, COA3, COA4, COA6, COIL, COL1A1, COL1A2, COL3A1, COL5A2, COL6A1, COL6A2, COLGALT1, COMMD1, COMMD6, COPS2, COPS6, COX14, COX20, COX4I1, COX5A, COX5B, COX6A1, COX6B1, COX6C, COX7A2, COX7A2L, COX7B, COX7C, COX8A, COXFA4, COXFA4L2, COXFA4L3, CP, CPEB4, CPM, CPNE1, CPNE3, CPNE5, CREBRF, CREG1, CRIPT, CSF3R, CSNK1A1, CSNK2A1, CSNK2B, CST3, CSTA, CSTB, CTNNAL1, CTNNBL1, CTSB, CTSC, CTSD, CTSH, CTSL, CTSS, CTSZ, CUX1, CWC15, CXCL1, CXCL14, CXCL17, CXCL2, CXCL3, CXCL8, CXCL9, CXCR4, CYBA, CYC1, CYCS, DAB2, DAPL1, DARS1, DAZAP2, DBI, DCAF7, DCTN3, DCTPP1, DCUN1D1, DCXR, DDR1, DDT, DDX1, DDX18, DDX21, DDX39A, DDX46, DDX52, DECR1, DEK, DENR, DERL3, DESI2, DFFA, DGUOK, DHX36, DHX9, DIAPH2, DKC1, DLGAP5, DMKN, DNAJA1, DNAJA2, DNAJC1, DNAJC19, DNAJC2, DNAJC8, DNAJC9, DNM1L, DNMT1, DNPH1, DNTTIP2, DPY30, DSC2, DSG2, DSP, DST, DSTN, DTYMK, DUSP23, DUT, DYNC1I2, DYNC1LI2, DYNLL1, DYNLRB1, DYNLT3, EAPP, EBNA1BP2, EBP, ECH1, ECHS1, ECI1, ECT2, EEF1A1, EEF1AKMT4, EEF1B2, EEF1E1, EFEMP1, EFHD2, EFNA1, EGLN3, EHBP1, EHF, EI24, EID1, EIF1, EIF1AX, EIF1B, EIF2S2, EIF3A, EIF3D, EIF3E, EIF3H, EIF3I, EIF3J, EIF3K, EIF4A2, EIF4EBP1, EIF4G1, EIF4G2, EIF5A, EIF5B, EIF6, ELAVL1, ELF3, ELOB, ELOC, EMC4, EML4, EMP1, EMP2, ENAH, ENO1, ENOX2, ENSA, ENY2, EPCAM, EPS8, ERBB3, ERG28, ERH, ERO1A, ERP29, ESD, ESF1, ETFB, EXOSC3, EZH2, EZR, F11R, FABP5, FADS1, FAM111B, FAM120A, FAM120AOS, FAM133B, FAM162A, FAM174C, FAM204A, FAM32A, FAU, FBL, FBP1, FBXO9, FBXW7, FCF1, FCGR3B, FCRL5, FDPS, FERMT1, FEZ2, FFAR2, FIBP, FILIP1L, FKBP11, FKBP1A, FKBP2, FKBP3, FLNA, FLOT1, FN1, FNTA, FOS, FPR1, FSAF1, FTH1, FTL, FTSJ3, FUNDC2, FUS, FXR1, FXYD3, FYB1, FYTTD1, G0S2, G3BP1, G6PD, GABARAPL2, GADD45B, GADD45GIP1, GALNT3, GAPDH, GAST, GCC2, GCHFR, GCLC, GCLM, GGCT, GHITM, GIMAP7, GINM1, GLO1, GLOD4, GLRX3, GLRX5, GLTP, GLUL, GMNN, GMPS, GNB1, GOLGB1, GOLIM4, GOPC, GPATCH4, GPC1, GPC3, GPI, GPN3, GPNMB, GPRC5A, GPX1, GPX2, GPX4, GRPEL1, GSN, GSPT1, GSTA4, GSTM3, GSTM4, GSTO1, GSTP1, GTF2F1, GTF2H5, GTF3C6, GTSE1, H1-0, H1-2, H1-3, H1-4, H2AZ1, H2AZ2, H3-3B, H4C3, HACD3, HADHA, HBA1, HBA2, HBB, HCAR2, HCAR3, HDAC2, HDGF, HEBP2, HELLS, HERPUD1, HES1, HIGD1A, HILPDA, HINT1, HINT2, HK1, HLA-A, HLA-B, HLA-DRA, HLA-DRB1, HLA-E, HM13, HMGA1, HMGB1, HMGB2, HMGB3, HMGN1, HMGN2, HMGN3, HMGXB4, HMMR, HMOX1, HNRNPA1, HNRNPA2B1, HNRNPA3, HNRNPAB, HNRNPC, HNRNPD, HNRNPH3, HNRNPK, HNRNPM, HNRNPR, HNRNPU, HSBP1, HSP90AB1, HSP90B1, HSPA5, HSPA8, HSPA9, HSPB1, HSPD1, HSPE1, HTATIP2, HTATSF1, HYOU1, IARS2, ID1, IDH3B, IER2, IER3, IFI16, IFI27, IFITM2, IFITM3, IFT57, IGFBP2, IGFBP3, IK, IL1R2, IL1RN, IL32, IL7R, ILF2, ILF3, IMMT, IMP3, IMPA2, INHBA, IPO7, IQGAP1, IRX3, ISG20, ISG20L2, ITGB1, ITM2B, ITPA, IVNS1ABP, JCHAIN, JPT1, JUN, JUNB, JUP, KDM5B, KDM6B, KIF20B, KIF2A, KIF5B, KLF5, KLF6, KLHL24, KLRB1, KNOP1, KPNA2, KPNA4, KPNB1, KRAS, KRI1, KRT10, KRT14, KRT15, KRT17, KRT18, KRT19, KRT23, KRT5, KRT6A, KRT7, KRT8, KTN1, LACTB2, LAD1, LAGE3, LAMTOR1, LAMTOR2, LAMTOR4, LAMTOR5, LAPTM4B, LARS1, LBR, LCN2, LCP2, LDAF1, LDHA, LDHB, LEO1, LGALS1, LGALS3, LGALS3BP, LGALS7B, LIMA1, LIMS1, LIPA, LIPH, LITAF, LLPH, LMAN1, LMNA, LMO7, LPP, LRG1, LRRFIP1, LSG1, LSM14A, LSM2, LSM3, LSM4, LSM5, LSM7, LTAP1, LUM, LY6E, LYAR, LYRM2, M6PR, MACROH2A1, MAD2L1, MAGEA11, MAGEF1, MAGI3, MAGOHB, MALSU1, MAP1B, MAP3K13, MAP3K2, MAPK6, MAPKAP1, MARCO, MCFD2, MCM4, MCM7, MDH1, MDH2, MDK, ME1, MEA1, MED19, MESD, METAP2, METTL1, METTL26, METTL5, METTL9, MFAP1, MFF, MGST1, MGST3, MIB2, MICALL1, MICOS13, MIEN1, MIF, MIMS2, MKI67, MLEC, MLF2, MMP12, MMP9, MNAT1, MOB1A, MORF4L1, MPC2, MPHOSPH10, MPLKIP, MPZL2, MRC1, MRPL11, MRPL12, MRPL14, MRPL15, MRPL19, MRPL2, MRPL20, MRPL21, MRPL22, MRPL24, MRPL27, MRPL3, MRPL33, MRPL34, MRPL36, MRPL37, MRPL41, MRPL43, MRPL47, MRPL48, MRPL51, MRPL52, MRPL55, MRPL57, MRPL58, MRPS10, MRPS12, MRPS15, MRPS18B, MRPS18C, MRPS21, MRPS23, MRPS26, MRPS34, MRPS35, MRPS5, MRPS7, MRTO4, MSH6, MT-ATP6, MT-ATP8, MT-CO1, MT-CO2, MT-CO3, MT-CYB, MT-ND1, MT-ND2, MT-ND3, MT-ND4, MT-ND4L, MT-ND5, MT-ND6, MT1G, MTCH1, MTCH2, MTPN, MTSS1, MUC1, MUC4, MXD1, MYC, MYL12B, MYL6, MYNN, MYO6, MZB1, MZT2A, MZT2B, NAA10, NAA20, NAA38, NACA, NAE1, NAMPT, NAP1L1, NAPSA, NARS1, NASP, NAXE, NBN, NCBP2AS2, NCBP3, NCOR2, NDRG1, NDUFA1, NDUFA10, NDUFA12, NDUFA6, NDUFAB1, NDUFAF2, NDUFAF4, NDUFAF8, NDUFB10, NDUFB11, NDUFB2, NDUFB5, NDUFB6, NDUFB7, NDUFB9, NDUFC1, NDUFS2, NDUFS5, NDUFS6, NDUFS8, NEDD8, NENF, NFE2L1, NFE2L2, NFKBIA, NFKBIZ, NHERF1, NHP2, NIFK, NINJ1, NIPSNAP1, NIPSNAP2, NKAP, NKIRAS2, NME1, NMI, NOL10, NOL8, NOLC1, NONO, NOP10, NOP56, NOP58, NPC2, NPM1, NPM3, NQO1, NRBF2, NSD3, NSUN5, NT5C, NTRK2, NTS, NUB1, NUCKS1, NUCLEOLIN, NUDC, NUDT1, NUDT2, NUDT5, NUF2, NUPR1, NUSAP1, NUTF2, ODC1, OLA1, OLFM1, OPTN, OSM, P4HB, PA2G4, PABPC1, PAFAH1B1, PAFAH1B3, PAICS, PAIP1, PAK1, PAK1IP1, PAK2, PALLD, PAPOLG, PARK7, PARL, PARP1, PAWR, PAXX, PBDC1, PCBD1, PCBP1, PCBP2, PCLAF, PCNA, PCYT1A, PDAP1, PDCD10, PDCD5, PDCD6, PDCL3, PDHA1, PDIA3, PDIA6, PDLIM1, PDZK1IP1, PEA15, PEBP1, PECAM1, PELP1, PERP, PFDN2, PFDN4, PFDN5, PFN1, PFN2, PGD, PGK1, PGRMC1, PHACTR1, PHAX, PHB1, PHB2, PHF11, PHF14, PHF20L1, PHF6, PHIP, PHPT1, PI3, PIGR, PIGT, PIGX, PIM2, PIN4, PITX1, PKM, PKP1, PLA2G7, PLAAT3, PLAAT4, PLD3, PLEK, PLEKHA5, PLP2, PLPBP, PLPP2, PMAIP1, PNN, PNO1, PNPT1, PNRC1, POLD2, POLE4, POLR1F, POLR2E, POLR2F, POLR2G, POLR2H, POLR2I, POLR2J, POLR2L, POMP, POP5, POP7, PPA1, PPCS, PPDPF, PPIA, PPIB, PPIE, PPIG, PPIL4, PPM1G, PPP1CB, PPP1R12A, PPP1R14B, PPP1R2, PPP2CA, PPP2R1A, PPP2R5A, PPT1, PRAF2, PRDX1, PRDX2, PRDX3, PRDX4, PRDX6, PRKCI, PRKDC, PRKX, PRMT1, PRMT5, PRNP, PRPF4, PRPF40A, PRR11, PRRC2B, PRRC2C, PRSS22, PRSS8, PRXL2A, PSAP, PSIP1, PSMA1, PSMA3, PSMA4, PSMA7, PSMB1, PSMB2, PSMB3, PSMB4, PSMB5, PSMB6, PSMB7, PSMC1, PSMC2, PSMC3, PSMC4, PSMC5, PSMD10, PSMD11, PSMD12, PSMD14, PSMD2, PSMD4, PSMD6, PSMD7, PSMD8, PSME2, PSME3, PSME3IP1, PSMG3, PTDSS1, PTGES3, PTGR1, PTHLH, PTMA, PTMS, PTN, PTP4A3, PTPN11, PTPRC, PTPRF, PTPRZ1, PTTG1, PTTG1IP, PUF60, PUM3, PWP1, PYURF, R3HDM2, RAB10, RAB11A, RAB13, RAB14, RAB18, RAB2A, RAB34, RAB7A, RAC1, RACK1, RAD21, RAD23A, RAD51AP1, RAD51C, RALA, RALB, RALBP1, RALY, RAN, RANBP1, RARRES1, RB1CC1, RBBP8, RBCK1, RBFOX2, RBIS, RBM17, RBM28, RBM3, RBM39, RBM42, RBM47, RBM8A, RBMX, RBMX2, RCN2, REL, REXO2, REXO4, RFC3, RGS1, RHBDD2, RHOQ, RIPOR2, RIT1, RNASE1, RND3, RNF13, RNF145, RNF168, RNF7, RNH1, RNPS1, RO60, ROCK2, ROMO1, RP9, RPA3, RPAIN, RPAP3, RPF2, RPL10, RPL10A, RPL11, RPL12, RPL13, RPL13A, RPL14, RPL15, RPL18, RPL18A, RPL19, RPL21, RPL22, RPL23, RPL23A, RPL24, RPL26, RPL26L1, RPL27, RPL27A, RPL28, RPL29, RPL3, RPL30, RPL31, RPL32, RPL34, RPL35, RPL35A, RPL36, RPL37, RPL37A, RPL38, RPL39, RPL4, RPL5, RPL6, RPL7, RPL7A, RPL7L1, RPL8, RPL9, RPLP0, RPLP1, RPLP2, RPS10, RPS11, RPS12, RPS13, RPS14, RPS15, RPS15A, RPS16, RPS18, RPS19, RPS2, RPS20, RPS21, RPS23, RPS24, RPS25, RPS26, RPS27, RPS27A, RPS28, RPS29, RPS3, RPS3A, RPS4X, RPS4Y1, RPS5, RPS6, RPS7, RPS8, RPS9, RPSA, RRBP1, RRM1, RRM2, RRP15, RSF1, RSL1D1, RSRC1, RSRC2, RTF1, RTF2, RTL8A, RTN4, RUVBL1, RUVBL2, RWDD1, RWDD4, S100A10, S100A11, S100A12, S100A16, S100A2, S100A6, S100A7, S100A8, S100A9, S100P, SAA1, SAMD9, SAMSN1, SAP18, SAT1, SCAF11, SCAND1, SCEL, SCN9A, SCPEP1, SDC1, SDC4, SDF2L1, SEC11A, SEC11C, SEC61G, SEC62, SEL1L, SELENBP1, SELENOK, SELENOW, SEM1, SENP6, SERBP1, SERF2, SERPINA1, SERPINB1, SERPINB3, SERPINB4, SERPING1, SESN3, SET, SF3A1, SF3B2, SF3B4, SF3B5, SF3B6, SFN, SFRP2, SFT2D1, SFT2D2, SFTA2, SFTPB, SFXN1, SGK1, SH3BGRL3, SHTN1, SIGMAR1, SINHCAF, SIVA1, SKP1, SLAMF7, SLBP, SLC25A1, SLC25A11, SLC25A3, SLC25A36, SLC25A37, SLC25A39, SLC25A5, SLC25A6, SLC2A1, SLC2A3, SLC34A2, SLC3A2, SLC6A14, SLCO3A1, SLIRP, SLK, SLPI, SLTM, SMAP1, SMARCA4, SMARCA5, SMC1A, SMC2, SMC3, SMC4, SMC6, SMCHD1, SMIM10L1, SMIM7, SMNDC1, SMS, SNF8, SNRPA, SNRPA1, SNRPB, SNRPB2, SNRPC, SNRPD1, SNRPD2, SNRPD3, SNRPE, SNRPF, SNRPG, SNU13, SNW1, SNX5, SNX6, SOD1, SOD2, SOST, SOX2, SOX4, SPAG4, SPARCL1, SPATS2L, SPDL1, SPG21, SPINT2, SPP1, SPRR3, SPTSSA, SQLE, SQSTM1, SRGN, SRI, SRM, SRP14, SRP72, SRPK1, SRPK2, SRSF10, SRSF11, SRSF3, SSB, SSBP1, SSR2, SSR3, SSR4, SSRP1, SSU72, ST13, ST6GAL1, STARD7, STAU1, STEAP4, STIP1, STK3, STMN1, STMP1, STOML2, STRAP, SUCLG1, SUDS3, SUMO1, SUMO2, SUPT16H, SURF6, SUZ12, SVIL, SWAP70, SWI5, SYAP1, SYNCRIP, SYNGR2, SYPL1, TACSTD2, TAF1B, TAF1D, TAF7, TAF9, TAGLN2, TALDO1, TAOK1, TATDN1, TAX1BP1, TBCA, TBCB, TBL1X, TBL1XR1, TCEA1, TCEAL4, TCEAL9, TCF4, TCOF1, TCP1, TDG, TERF1, TFAM, TFG, TFRC, TGIF2, TGS1, THOC2, THOC7, THY1, TIMCC, TIMM10, TIMM13, TIMM50, TIMM8B, TIMMDC1, TIMP1, TK1, TKT, TLE5, TM4SF1, TMA16, TMC5, TMED3, TMED9, TMEM106C, TMEM123, TMEM147, TMEM14A, TMEM14B, TMEM154, TMEM160, TMEM165, TMEM183A, TMEM230, TMEM258, TMEM87A, TMEM97, TMOD3, TMPO, TMSB10, TMSB4X, TNFAIP6, TNFRSF11B, TNFRSF1B, TNFSF10, TNPO1, TOMM20, TOMM22, TOMM40, TOMM70, TOP2A, TOPBP1, TOX4, TPI1, TPM1, TPM3, TPM4, TPR, TPRKB, TPT1, TPX2, TRA2B, TRAPPC1, TREM1, TREM2, TRIM24, TRMT10C, TRMT6, TRUB2, TSLIG2, TSPAN1, TSPO, TTC1, TTK, TUBA1B, TUBA1C, TUBB, TUBB4B, TUFM, TXN, TXN2, TXNDC17, TXNDC9, TXNIP, TXNRD1, TYMS, U2SURP, UBA2, UBA52, UBAC1, UBAP2, UBE2A, UBE2C, UBE2D3, UBE2K, UBE2L3, UBE2N, UBE2R2, UBE2S, UBE2V2, UBL5, UBL7, UBQLN1, UBXN1, UBXN4, UCHL1, UCP2, UFD1, UGP2, UNC45A, UPF3B, UPK1B, UQCC2, UQCR10, UQCR11, UQCRB, UQCRC1, UQCRC2, UQCRFS1, UQCRH, UQCRQ, USP10, USP14, USP34, USP8, UTP11, UTP14A, UTP23, VAMP8, VBP1, VCP, VDAC1, VDAC2, VDAC3, VEGFA, VEZF1, VMA21, VPS25, VPS26A, VPS28, VPS29, VPS35, VPS4B, VSIG4, VSNL1, WASF2, WASL, WBP11, WBP4, WDR43, WDR45B, WDR83OS, WFDC2, XBP1, XPA, XPO1, XRCC5, XRCC6, XRN2, YBX1, YBX3, YDJC, YEATS4, YPEL3, YWHAB, YWHAE, YWHAG, YWHAH, YWHAQ, YWHAZ, YY1, ZBED11, ZC3H14, ZC3H15, ZC3H8, ZCRB1, ZDHHC3, ZFAND6, ZFP36L1, ZFR, ZMAT2, ZNF106, ZNF148, ZNF326, ZNF638, ZNF639, ZNHIT1

Column: 13046_2024_3111_MOESM24_ESM.xlsx-CMap_LUAD-pert_iname
Genes (868): ABCB7, ABCD2, ABHD2, ACACA, ACADS, ACAT2, ACSL3, ACTB, ACTR2, ADAM10, ADCK1, ADCY3, ADCY9, ADGRA3, ADGRF1, ADGRF4, ADGRG2, ADGRG5, ADGRL1, ADH6, ADIPOR2, ADNP2, ADORA2B, ADPGK, ADSS2, AFF4, AFG3L2, AGO2, AGPAT1, AHR, AIRE, AKR1A1, AKR1B1, AKR7A2, AKT1, AKT1S1, AKT2, AKT3, ALB, ALDH18A1, ALDH1A1, ALDH1A3, ALDH2, ALG5, ANKK1, AP2A2, APOA1, APOA5, APOH, AQP12A, AR, ARAF, ARAP1, AREG, ARF1, ARF4, ARHGAP9, ARHGEF6, ARL17B, ARL3, ARNT, ARPC2, ASCC3, ASL, ASRGL1, ATF4, ATOX1, ATP1A3, ATP5F1A, ATP5MC1, ATP6AP1, ATP6V0A1, ATP6V0C, ATP6V1F, ATR, AURKAIP1, AURKB, AXIN2, B4GALNT1, BAG2, BAG3, BARX1, BATF, BAX, BBC3, BCAS1, BCL2A1, BCL2L1, BID, BIRC5, BLVRA, BMAL2, BMI1, BMP2, BMPR1A, BNIP2, BOP1, BPHL, BRAF, BRCA1, BRPF1, BST2, BTN2A2, BTNL2, BTNL9, C1GALT1C1, C1QBP, CA14, CACNA1H, CAD, CALR, CAND1, CAPNS2, CASP6, CBX4, CBX6, CCL4, CCNA2, CCNB1, CCNB2, CCND1, CCNE1, CCNE2, CD36, CD40, CD52, CD58, CDA, CDC25A, CDC25B, CDC42, CDC42SE1, CDCA7L, CDIPT, CDK1, CDK11A, CDK4, CDK7, CDK8, CDKN1A, CDKN1C, CDKN2A, CDKN2C, CEACAM20, CEBPA, CEBPD, CEBPG, CELA2B, CENPE, CEP55, CERK, CERS2, CERS3, CFAP46, CFI, CFTR, CGRRF1, CHAF1B, CHIT1, CHN1, CHRAC1, CIT, CLCN3, CLCN5, CLEC10A, CLEC2D, CLNK, CLPP, CNOT3, COG7, COP1, COPA, COPB2, COPZ1, COX7B, CPD, CPLX1, CRABP2, CRADD, CREB3L4, CREBBP, CRELD2, CRKL, CROT, CSF1, CSK, CSNK1E, CSNK1G3, CSNK2A1, CSNK2B, CTBP1, CTBP2, CTNNAL1, CTNNB1, CTNNBIP1, CTSD, CTSL, CUBN, CXADR, CXCL12, CYB5B, CYCS, DAB2, DACH2, DAPK1, DCK, DCLRE1B, DCP1A, DCTD, DCTN2, DDIT4, DDR1, DDX39B, DDX5, DFFB, DHRS3, DHTKD1, DHX29, DHX8, DIABLO, DIDO1, DKC1, DLGAP5, DNAJB6, DNTTIP2, DPPA4, DSE, DTX2, DTYMK, DUSP3, DUT, DYNLL1, DYNLL2, E2F4, E2F8, ECSIT, EFNB2, EFNB3, EGFR, EGR3, EHD1, EIF2AK3, EIF2B2, EIF2B4, EIF2B5, EIF2S1, EIF4A2, ELP1, EPCAM, EPHA6, EPN2, ERBB2, ERCC4, ERG, ERN1, EWSR1, EXO1, EXOC6, EXT1, EXT2, EZH2, FAIM2, FAM89B, FANCG, FBP1, FBXL4, FBXO5, FBXW7, FCGR3B, FECH, FERMT1, FGF16, FGF2, FGFR2, FGFR3, FGFR4, FLT1, FOSL2, FOXN3, FOXP3, FOXQ1, FURIN, FYN, FZD1, FZD3, FZD5, FZD7, G2E3, GABRQ, GADD45A, GALK1, GATA1, GATAD1, GATAD2A, GATAD2B, GCDH, GCK, GGCT, GLA, GLYCTK, GNAZ, GNE, GNG5, GNG7, GOT1, GPER1, GPI, GPM6B, GPR142, GPR26, GPR37, GPR62, GPSM1, GPSM2, GRB2, GSPT1, GTF2F2, GZMA, H2AX, HAT1, HAVCR2, HAX1, HBE1, HBEGF, HCAR1, HCN3, HDAC11, HDAC2, HDAC3, HDAC6, HES1, HLA-A, HLA-DRB3, HMGCR, HMGCS2, HORMAD2, HOXA10, HOXA6, HOXA9, HOXB4, HOXC10, HPS4, HRAS, HRG, HRH4, HSF1, HSF5, HSPD1, HTATIP2, ICAM1, ID2, ID4, IDH3A, IDH3B, IDI1, IFI16, IFNGR2, IGBP1, IGF1R, IGF2BP1, IGF2BP2, IGHMBP2, IKZF1, IKZF3, IL10RB, IL11RA, IL12B, IL13, IL18RAP, IL1RAP, IL2, IL6, ILF2, INHBE, INPP1, INSRR, INTS12, IP6K1, IRAK2, IRF9, ITGA1, ITGB5, JADE2, JAG1, JAK1, JAZF1, JOSD1, JUN, JUNB, KAT5, KAT6A, KCNJ11, KDELR3, KDM4A, KDR, KIF11, KIF3A, KIR3DL1, KITLG, KLF11, KLF5, KLF7, KMT2C, KNDC1, KNG1, KRAS, KREMEN1, KSR2, KYAT3, LAP3, LBH, LCK, LDHA, LDLR, LEP, LGR6, LHX3, LHX8, LIMK2, LIPA, LIPH, LOXL1, LPAR5, LPXN, LSM2, LTA4H, LY9, LYPLA1, MACF1, MAD2L1BP, MAFG, MAML2, MANSC1, MAP2K4, MAP2K5, MAP2K6, MAP3K4, MAP3K5, MAPK1, MAPK13, MARK4, MAS1L, MAST1, MAST2, MAST4, MBNL1, MCM7, MDH2, ME1, MED1, MED15, MED4, MEIS2, MET, MGLL, MGST2, MIF, MKNK1, MLH1, MLLT11, MLST8, MMEL1, MMP1, MMP2, MOG, MOK, MPC2, MPHOSPH9, MPI, MPZ, MPZL2, MRGPRD, MRPL12, MSH5, MSL3, MSRA, MSRB1, MT1F, MTF2, MTHFD2, MTOR, MXD4, MYC, MYLIP, MYLK, MYO10, NAA25, NAA50, NASP, NAT8, NBN, NCOA4, NDRG1, NDUFAF4, NDUFV2, NECTIN3, NEK7, NELFE, NENF, NFATC3, NFIB, NFKB2, NFKBIB, NFYB, NGFR, NMB, NMI, NNT, NOL9, NOS2, NPEPL1, NPEPPS, NPTN, NR3C1, NR5A2, NRBP2, NT5C2, NTRK1, NUDCD3, NUDT5, NXPE1, OAT, OAZ2, OGG1, OR10Z1, OTUD3, OVOL2, OXA1L, OXTR, P2RY12, P4HA1, P4HB, PA2G4, PAK4, PANK2, PAPOLA, PAPSS1, PARK7, PARP2, PASD1, PAWR, PAX5, PAX6, PAX8, PBX1, PCGF1, PCGF3, PCK2, PCSK9, PDS5B, PDX1, PF4, PFAS, PFKFB1, PFKFB3, PFKM, PFN2, PGAM1, PGD, PGK1, PGRMC1, PHACTR1, PHB1, PHF19, PHF2, PHF21B, PHF23, PHKA2, PHKB, PHLPP1, PHTF1, PHYH, PI4K2B, PIAS2, PIK3C2A, PIK3CA, PIK3CB, PIK3R4, PIP4K2A, PJA2, PKN1, PLA2G12B, PLAUR, PLCB1, PLCB3, PLCG2, PLD2, PLOD3, PLXNA2, PNN, POLE2, POLG, POU5F2, PPARG, PPFIA1, PPIH, PPP1R14B, PPP2R3C, PRDX1, PRDX5, PREB, PRKAG1, PRKAR1A, PRKAR2A, PRKCE, PRKDC, PRKRA, PRMT5, PRNP, PROX1, PRP4K, PRSS2, PSEN1, PSEN2, PSG4, PSMA1, PSMA5, PSMA7, PSMB2, PSMB5, PSMB8, PSPH, PTF1A, PTGS2, PTK2, PTMS, PTP4A1, PTS, PUDP, PUS10, PYGL, QRFPR, RAB11FIP2, RAB27A, RAB4A, RAB5A, RAB7A, RAD1, RAD23B, RAF1, RARG, RB1, RBL2, RBM10, RERG, RFX5, RHOB, RIOK3, RNASEH2A, RNF123, RNF125, RNF14, RNF186, RPA1, RPA3, RPL39L, RPN2, RPS16, RPS3, RPS6, RRAGD, RRM1, RRP15, RRS1, RTL3, RUVBL2, RXRG, RYK, S100A11, S100A4, SAMD8, SCN2A, SCYL3, SERPINB2, SETD7, SF1, SFMBT1, SFN, SGK3, SHH, SHISAL2A, SIAH2, SIGMAR1, SIN3A, SIX2, SKIC8, SLC12A7, SLC16A3, SLC22A23, SLC25A13, SLC25A32, SLC25A4, SLC25A5, SLC26A3, SLC2A6, SLC35A1, SLC36A1, SLC36A4, SLC37A4, SLC38A3, SLC7A1, SLK, SMAD5, SMARCA4, SMARCB1, SMARCC1, SMC1A, SMC3, SMG1, SMO, SMYD1, SNAI1, SNW1, SORBS3, SOX10, SOX2, SOX3, SOX5, SP100, SPATS2L, SPHK2, SPIRE2, SPR, SPRED2, SPRY2, SQLE, SQOR, SRP14, SRSF2, SST, SSX3, ST7, STAT1, STAT4, STK10, STK16, STK33, STRADB, STXBP1, SUB1, SUPT16H, SYN1, SYNE2, TAAR9, TAB2, TAB3, TADA2A, TANK, TARS1, TATDN2, TBC1D31, TBK1, TBX4, TCEA1, TCF7L2, TDRD9, TEAD2, TENT4A, TERF2IP, TES, TFCP2, TFF2, TGFB1, TGFBR1, TGFBR2, TIRAP, TK1, TLE5, TLK1, TLR8, TM9SF3, TMED10, TMEM127, TMEM60, TNF, TNFAIP1, TNFAIP3, TNFRSF11A, TNFRSF14, TNFRSF18, TNFRSF21, TNFRSF6B, TNFSF10, TOMM22, TOMM34, TOP2A, TP53, TPI1, TRADD, TRAF3, TRIB1, TRIM13, TRIM38, TRIP10, TRPS1, TSG101, TSKU, TSPAN2, TSPAN4, TSPAN8, TSSK1B, TTF1, TTK, TTR, TUBB2A, TUBD1, TXLNA, TYRO3, UBAP1, UBE2D1, UBE2K, UBQLN2, UBR7, UGCG, ULK2, ULK3, UNC5D, UNCX, UQCRB, USP1, VDR, VIM, VKORC1, VN1R4, VSTM5, WARS1, WNK1, WNT1, WT1, WWTR1, XPNPEP1, XRCC4, XRCC5, XRCC6, YAF2, YTHDF2, ZAP70, ZBED11, ZBTB20, ZBTB24, ZBTB41, ZBTB48, ZFP3, ZFP36L1, ZIM3, ZMIZ1, ZNF112, ZNF114, ZNF136, ZNF175, ZNF195, ZNF263, ZNF281, ZNF317, ZNF32, ZNF324, ZNF366, ZNF473, ZNF559, ZNF581, ZNF621, ZNF624, ZNF653, ZNF662, ZNF689, ZNF764, ZNF787, ZSCAN4

Column: 13046_2024_3111_MOESM24_ESM.xlsx-CMap_LUSC-pert_iname
Genes (1071): ABCA5, ABCB1, ABL1, ACACB, ACADM, ACADS, ACAT1, ACAT2, ACVR2B, ADAR, ADAT1, ADCY3, ADCY9, ADGRA3, ADGRE1, ADGRG2, ADGRG5, ADGRG6, ADGRL4, ADH5, ADH6, ADO, ADORA2B, ADPGK, ADRA2B, ADRA2C, AFF1, AGO1, AGO3, AICDA, AIRE, AKAP1, AKR1A1, AKR1B1, AKR1C2, AKR7A2, AKT1, AKT1S1, ALAS1, ALAS2, ALB, ALDH1A3, ALDH4A1, ALDH5A1, ALDH9A1, ALDOC, AMDHD2, AMIGO3, ANG, ANKRD11, ANO1, ANXA1, AOC1, AP2A1, APC, APOA1, APOB, APOBEC3G, APOE, APOH, AQP12A, AQP2, AR, ARAF, ARAP1, ARF1, ARFRP1, ARHGAP27, ARHGAP9, ARNT2, ARPC2, ARPC3, ARRB1, ASL, ASNS, ATG7, ATP5F1D, ATP5PO, ATP6V0B, ATP6V0C, ATR, ATRX, ATXN3, AURKB, AXIN2, AXL, BAD, BAG1, BAG2, BAZ1B, BCL2, BCL2L1, BCL6B, BCL7B, BCR, BDH1, BECN1, BIK, BIRC5, BLK, BLMH, BLOC1S1, BLVRA, BMAL2, BMI1, BMP2, BOP1, BPHL, BRAF, BRCA1, BRD2, BRD4, BRSK1, BRSK2, BTK, BTNL2, C1QBP, C2CD2L, CABIN1, CACNA1D, CACNA1H, CALM1, CAMK2A, CAMKK2, CAMSAP2, CAND1, CANT1, CAPNS2, CARD6, CASP3, CASP7, CAT, CBLC, CBR3, CBX1, CCL13, CCNB2, CCND3, CCNE2, CCNG1, CCNH, CCNT1, CD2, CD3D, CD40, CD44, CDC20, CDC25B, CDC42SE1, CDC6, CDCA7L, CDH1, CDH11, CDK11A, CDK17, CDK19, CDK2, CDK20, CDK3, CDK4, CDK5, CDK6, CDK9, CDKL2, CDKL4, CDKN1A, CDKN1C, CDKN2A, CDKN2C, CDR2L, CDX2, CEBPB, CEBPG, CELA1, CEMIP2, CENPE, CEP55, CERK, CFB, CFTR, CHAC1, CHD1, CHEK1, CHUK, CIAO3, CIT, CKMT1A, CLK2, CLPP, CLPTM1, CLSTN1, CMPK1, CNOT4, CNOT8, CNTN3, COL13A1, COP1, COPA, COPB2, COPZ1, COQ8A, COX5B, CPE, CPLX1, CREB3L4, CREBBP, CRKL, CRY1, CSNK1E, CSNK2B, CTBP2, CTCFL, CTDSP1, CTNNB1, CTSD, CTSH, CTSK, CTTNBP2, CXCL8, CYB5A, CYB5B, CYB5R3, CYP1A1, CYP2A6, DAPK3, DCK, DCTD, DDIT3, DDIT4, DDOST, DDX5, DDX6, DECR1, DEFB4A, DEK, DERL1, DGKZ, DHCR7, DHRS3, DIABLO, DKC1, DLAT, DLG5, DNAJC1, DNAJC12, DNTTIP2, DRC8, DTYMK, DUSP2, DUSP6, DUT, DVL2, E2F4, EAPP, EBF1, ECHS1, ECSIT, EEIG1, EGFR, EGLN1, EIF2AK3, EIF2AK4, EIF6, ELF3, EML3, ENOSF1, ENOX2, EP300, EPHA2, EPHA6, EPHB2, EPOR, ERAP2, ERBB3, ERBB4, ERBIN, ERCC4, ERCC5, ERF, ERG, ERH, ERN1, ETNK1, ETS1, ETV1, EXO1, EXOSC8, EXT1, EXT2, EXTL2, EZH2, F2, F5, FABP4, FABP5, FAF1, FAIM2, FBP1, FBXO7, FBXW7, FCGR3B, FDFT1, FDPS, FDX1, FDXR, FECH, FERMT1, FGFR3, FHL2, FKBP1A, FKBP5, FLT4, FOS, FOSL2, FOXA3, FOXD4L3, FOXJ3, FOXO1, FOXP3, FPGS, FRMD6, FSD1, FST, FURIN, FZD4, FZD5, FZD7, G6PD, GADD45A, GALC, GAPDH, GAS6, GATA1, GATAD2A, GBGT1, GBP2, GCDH, GDI1, GDNF, GDPD5, GFPT1, GFPT2, GMNN, GMPS, GNA11, GNB2, GNG4, GP5, GPER1, GPI, GPR132, GPR137, GPR139, GPR142, GPR26, GPR37, GPR55, GPR62, GPR78, GPR83, GPRC5C, GPX4, GRB2, GRHPR, GRK3, GRK5, GRK7, GRM4, GRN, GSK3A, GSS, GSTP1, GTF2B, GTF2F2, GTF2I, GTF3C2, GTPBP8, GUCY2C, H2BC12, HADHB, HAO2, HBE1, HBEGF, HDAC11, HDAC2, HEXB, HIF1AN, HIPK1, HK2, HLA-A, HLA-DPA1, HLA-DQB1, HMGCR, HMGCS2, HMGN5, HNF4A, HOXB13, HOXB4, HOXB5, HOXB7, HOXC10, HOXC9, HOXD9, HPD, HRH1, HRH4, HS3ST3A1, HSD17B10, HSD17B11, HSD17B2, HSD17B4, HSD17B6, HSD17B8, HSP90AA1, HSP90B1, HSPA1A, HSPA2, HSPB1, HSPB8, HTATIP2, HTRA1, ID4, IDE, IDH2, IDH3G, IDI1, IFNGR1, IFNGR2, IGF1R, IGF2BP2, IGFBP2, IGFBP3, IGFBP4, IGFBP5, IGHMBP2, IKBKE, IKZF1, IKZF3, IL10RB, IL11RA, IL13, IL18RAP, IL1B, IL1RAP, IL4, IL7R, ILF2, IMPDH1, INHBE, INPP5D, INSIG1, INTS4, IP6K1, IPO4, IQGAP1, IRAK2, IRF2, IRF9, ITCH, ITGAE, ITK, ITPKB, JAK1, JAZF1, JUN, KAT6A, KCNAB2, KCNE1, KCNJ11, KCNK15, KCNN4, KCTD5, KDELR2, KDM5D, KDR, KEAP1, KHDRBS1, KIF11, KIF20A, KIT, KITLG, KLF14, KLF2, KLK6, KNDC1, KRAS, KSR2, KTN1, KYAT3, LAMTOR3, LAP3, LCK, LCN2, LDHA, LGALS1, LGALS2, LGALS9, LHX2, LHX8, LILRB5, LIMK1, LINGO3, LIPA, LMNB2, LMO4, LMTK3, LOXL1, LPGAT1, LPXN, LRRC59, LRSAM1, LSM2, LTA4H, LTBR, LYPLA1, LYZ, LZIC, M6PR, MACF1, MAFG, MAP2K1, MAP2K3, MAP2K5, MAP2K6, MAP3K12, MAP3K14, MAP3K2, MAP3K4, MAP3K5, MAP3K8, MAPK1, MAPK13, MAPKAP1, MAPKAPK3, MARK4, MAS1L, MAST4, MAX, MCL1, MCM5, MCM6, MCM7, ME1, ME2, ME3, MECOM, MED1, MED12, MEF2B, MEIS2, MELK, MET, MEX3B, MFHAS1, MGAT1, MGLL, MGMT, MKNK2, MLKL, MLLT11, MLST8, MMP1, MNAT1, MOG, MPEG1, MPHOSPH9, MPI, MPL, MPZ, MRC1, MRGPRD, MRPL12, MS4A15, MSRB2, MST1, MST1R, MT1F, MTA1, MTA3, MTAP, MTCH2, MTF2, MTHFD2, MTOR, MXI1, MYC, MYD88, NAA50, NAGA, NANOG, NBN, NCF2, NCOA3, NCOA4, NDRG1, NDUFA9, NDUFAF4, NDUFB1, NDUFS7, NDUFV2, NEK3, NELFE, NEURL3, NF2, NFATC3, NFIL3, NFKB1, NFKB2, NFS1, NIM1K, NNT, NOCT, NOD2, NOL9, NOLC1, NOS2, NPBWR1, NPEPPS, NPTN, NPY1R, NR1H2, NR1I2, NR2C1, NR2F6, NR5A2, NRAS, NRBP1, NRG1, NRIP1, NSDHL, NTRK1, NUCB2, NUDT5, NUP88, OBSCN, ODC1, OGDH, OGG1, OR10Z1, OR2L3, ORM1, ORMDL3, OVOL2, OXCT1, OXTR, P2RX7, P2RY12, P4HB, PACSIN3, PAFAH1B1, PAFAH1B3, PAK1, PAK3, PAK4, PANK2, PAQR8, PARG, PARP2, PASD1, PAX6, PAX8, PBX1, PCCB, PCGF1, PCSK9, PDCD2, PDHX, PECR, PFAS, PFKP, PFN2, PGK1, PGM1, PHACTR1, PHB1, PHB2, PHF19, PHF2, PHKA2, PHKB, PHKG2, PI4K2A, PIGA, PIK3C2A, PIK3CA, PIK3R3, PIK3R4, PIN1, PIP4K2A, PJA2, PKD1, PKIA, PKM, PKN1, PLCB1, PLK1, PLK3, PLOD3, PLPP3, PLXNA1, PLXNA2, PLXND1, PMEPA1, PMM2, PNKP, PNP, POLB, POLD4, POLE, POLR1E, POLR2D, POT1, POU2F2, POU5F1, PPARG, PPP1CA, PPP1R14B, PPP1R8, PPP2R1A, PPP6R3, PRCP, PRDM1, PRDX5, PRKAB1, PRKACB, PRKAG1, PRKAR2A, PRKCE, PRKCH, PRKD2, PRKDC, PRKRA, PROKR2, PRPSAP2, PRSS2, PRSS3, PSEN1, PSEN2, PSIP1, PSMA1, PSMA3, PSMB1, PSMB10, PSMB2, PSMB5, PSMB8, PSMD1, PSMF1, PTF1A, PTGFR, PTGS2, PTK2, PTMS, PTP4A1, PTPN11, PTPN6, PUDP, PYCR3, QPRT, QRFPR, RAB27A, RAB4A, RAB5A, RAB7A, RABGGTA, RAD1, RAD23B, RAF1, RAN, RARB, RARG, RARRES1, RASSF5, RB1, RBBP6, RBBP8, RBFOX3, RBKS, RBL2, RBM15B, RBM34, RBM6, RBMS3, RBX1, RDH11, REL, RELA, RELB, RERG, RETSAT, RFX2, RGS2, RHAG, RHOA, RHOD, RIOK1, RIOK2, RIOK3, RIPK3, RNF112, RNF123, RNF32, RPA1, RPA3, RPL22, RPS14, RPS16, RPS17, RPS6, RPS6KA1, RPS6KA3, RPS6KA6, RPS6KC1, RPS6KL1, RPS7, RPS9, RRP8, RSPO3, RUVBL1, RXRA, RXRB, RYK, S100A4, S100P, S100Z, SAMSN1, SAP18, SAR1B, SATB1, SBNO2, SCAND1, SCMH1, SCYL1, SCYL3, SENP2, SERINC3, SERPINB2, SERPINB5, SERPINB6, SERPINE1, SET, SETD1B, SGK3, SGPL1, SH3BP5, SHH, SHISA2, SHISA5, SHOX2, SHTN1, SIAH2, SIRPG, SLC12A7, SLC25A12, SLC25A20, SLC25A22, SLC25A28, SLC25A32, SLC25A4, SLC2A1, SLC2A2, SLC2A6, SLC35A1, SLC37A4, SLC39A5, SLC39A8, SLC3A2, SLC5A11, SLC6A14, SLC6A8, SLC7A14, SLC7A8, SLITRK6, SLK, SMAD3, SMAD4, SMARCA4, SMARCB1, SMARCC1, SMC1A, SMC3, SMC4, SMO, SMOX, SMPD1, SNAI3, SNRK, SNRPA, SOS1, SOX10, SOX14, SOX2, SOX4, SOX5, SP100, SP140L, SPAG4, SPHK2, SPR, SPRED2, SPRY1, SPTLC1, SQOR, SQSTM1, SRGAP2, SRPX, SSB, ST6GALNAC2, ST7, STAT2, STK10, STK16, STK25, STK32C, STK33, STK38, STK38L, STMN1, STXBP1, SUFU, SUZ12, SYNGR3, TAB2, TACR1, TAGAP, TANK, TARS1, TATDN2, TBK1, TBL3, TBP, TCERG1, TCF7L2, TDRD9, TEAD4, TES, TESK1, TEX101, TGDS, TGFB1, TGFBR1, TGFBR2, TGM2, TIPARP, TLE1, TLE2, TLE5, TLK1, TMED10, TMEM127, TMEM258, TMEM60, TMIGD2, TNF, TNFAIP3, TNFRSF10A, TNFRSF13B, TNFRSF13C, TNFRSF4, TNK2, TNNC1, TNNI3K, TOLLIP, TOMM22, TOP2A, TPD52L2, TPI1, TPK1, TPM1, TRA2B, TRAF5, TRAK2, TRAPPC3, TRIB1, TRIM13, TRIM2, TRIM27, TRIM38, TRIP13, TRPM6, TRRAP, TSC2, TSEN2, TSG101, TSPAN6, TSPAN8, TST, TTF1, TTN, TYMS, TYRO3, UBE2A, UBE2D1, UBE2L6, UBE2N, UBE3B, UBR7, UCHL1, UFM1, UGCG, UGT1A6, UHRF1, UIMC1, ULK3, UMODL1, UQCRB, USP1, USP7, UTP14A, VAMP3, VCF1, VDAC1, VEGFB, VEGFC, VKORC1, VKORC1L1, VPS28, VRK2, VRK3, VWA1, WDR72, WNK1, WNT1, WNT5A, WRN, WWTR1, XBP1, XPNPEP1, XPNPEP3, XRCC5, YAF2, YKT6, YY1, ZAP70, ZBED11, ZBTB14, ZBTB20, ZBTB24, ZBTB41, ZBTB48, ZFAND6, ZFP3, ZIM3, ZMIZ1, ZMIZ2, ZMYND11, ZNF213, ZNF232, ZNF273, ZNF277, ZNF281, ZNF300, ZNF317, ZNF32, ZNF324, ZNF366, ZNF395, ZNF432, ZNF449, ZNF517, ZNF521, ZNF551, ZNF576, ZNF582, ZNF597, ZNF619, ZNF621, ZNF785, ZNF830, ZPBP2, ZSCAN29
